Paper: PMC12446390
Gene lists read by software from the paper's tables and supplementary files (Rummagene). Names were converted to human gene symbols, whatever the organism studied; row order is not kept.

Column: mmc1.pdf-5-Gene
Genes (7): ATG12, ATG16L1, ATG5, GAPDH, MAP1LC3B, ULK1, YAP1
